Paper: PMC4521505
Gene lists read by software from the paper's tables and supplementary files (Rummagene). Names were converted to human gene symbols, whatever the organism studied; row order is not kept.

Column: fneur-06-00165.nxml--ID
Caption: Patients presented with wide variation in severity of touch discrimination (Table **2**)  Scores on somatosensory and hand function tests in the stroke group (N = 10)S10S13S14S16S17S18S19S20S21S22Median(IQR) 25th–75th
Genes (7): RPS13 RPS16 RPS17 RPS18 RPS19 RPS20 RPS21
